Paper: PMC4905742
Gene lists read by software from the paper's tables and supplementary files (Rummagene). Names were converted to human gene symbols, whatever the organism studied; row order is not kept.

Column: elife-14730-supp2.docx-0-Gene_Symbol
Caption: the sixth PDZ domain (PDZ6) of MAGI3 was the highest-scoring interactor on the list (**Supplementary file 2**)  Top human PDZ domains predicted to bind the YAP PDZ-binding motif.DOI: http://dx.doi.org/10.7554/eLife.14730.017
Genes (9): MAGI1, MAGI3, MAST3, MPDZ, NHERF1, PATJ, PDZK1, SHANK2, SHANK3

Column: elife-14730-supp1.docx-0-Gene_Symbol
Caption: tight junction and cellular adhesion molecules were identified by this analysis (Figure 4A and **Supplementary file 1**)  Comprehensive list of candidate MAGI3-interacting proteins in MCF10A cells.DOI: http://dx.doi.org/10.7554/eLife.14730.016
Genes (36): ACADM, AHNAK2, ANXA8, ARFGAP2, ASS1, ATP6V1E1, CNDP2, CUL1, DCTN2, DIAPH1, EHD1, EHD2, EHD4, FAM114A2, FKBP5, FRYL, LRBA, MAGI1, MVP, NIBAN2, PAK2, PDXDC1, PLIN3, PPL, PPP1R7, PSME1, PSME2, SERPINB5, SRP54, STIP1, SUCLG2, TJP2, TSNAX, UBQLN1, WASHC5, YAP1

Column: elife-14730-supp1.docx-0-Gene_Symbol_1
Genes (37): ACY1, ARHGAP1, ARHGEF1, ARHGEF16, BZW1, CCDC6, CLINT1, CNOT12, COQ9, CSE1L, CUL5, ECHDC1, EEA1, EFHD2, EPS8L2, FKBP15, FUBP1, KLC1, MAP2K1, NDRG1, NSFL1C, PPP1R13L, PTPN11, RABGGTA, RAP1GDS1, RIC8A, SH3GLB1, SLK, SSH3, STXBP2, STXBP4, SUCLA2, SYAP1, TKFC, VASP, WASHC4, WWC1
